Paper: PMC4388387 (part 1 of 3)
Gene lists read by software from the paper's tables and supplementary files (Rummagene). Names were converted to human gene symbols, whatever the organism studied; row order is not kept.

Column: pone.0122333.s003.xlsx-270_WTG_up-Bibiographic_analysis_about_Wnt_target_genes_up-regulated_in_TNBC_cell_lines_HCC38_or_MDA-MB-468_stimulated_with_Wnt3a_for_6h
Caption: were previously described as Wnt-induced genes and 137 are putative novel Wnt target genes (**S3 Dataset**)  Literature search to identify relevant information about Wnt target genes identified in TNBC cell lines stimulated with Wnt3a for 6h.(XLSX)  Click here for additional data file
Genes (251): PHLDB2, CABLES1, PHLDA1, KLF4, TNFRSF19, FHL2, CH25H, PGM2L1, RASSF8, ARL4C, KIF26B, SEMA3D, ZEB1, SEMA6A, MSX2, TCF7, SLC39A8, SETBP1, F2RL1, RGS4, PRKAA2, CLDN10, LPAR6, TLE3, MET, OTX1, ST6GAL1, NPY2R, NEDD9, PTGER2, GPR137C, NHSL1, NOG, KRTAP1-5, FGF9, EFNB2, SHC4, SLC25A19, MAP2, FZD7, SLC27A2, TNS4, TOM1L2, MGAT5, CRISPLD1, ABTB2, NOP16, LGR6, GLIS3, SH3BP4, ANKRD1, RRS1, TAF1A, CXCL6, BMP7, SOSTDC1, ZEB2, XKRX, ELF5, METTL8, LRRN1, CDH11, AXIN2, HHIP, PMAIP1, SLC7A2, NFIA, B4GALT5, LSP1, BOC, PLEKHH2, CYP2S1, DEPDC7, SMAD7, DDIT4L, PRKCH, PDE4D, VSNL1, TGFB3, CACNB2, LONRF3, SMAD1, NRIP1, ARHGEF26, SYTL5, ZNF704, KLHL4, TFAP2C, FUT8, CDC6, SCARA3, C15orf62, LIF, GRHL3, EGR1, FLRT2, FAM110B, MYB, MAMDC2, ROR1, SEMA3A, PAQR8, EPOP, PLEKHO1, APCDD1, MRGPRD, GJB2, ISLR2, TAGLN3, SLC2A3, CHSY3, CASTOR1, PSTPIP2, AKAP12, ST8SIA4, BMP4, GPR157, CEMIP, SLCO2A1, SLC19A2, GADD45G, GUCY1A1, CCNE2, MRM1, NFE2, BEND3, MAB21L4, RNF125, SGPL1, SNCAIP, RAP2B, SEMA3C, IVNS1ABP, PCSK6, SH3RF2, MAN1A1, SHISA2, PNO1, ZNRF3, HAS2, MALT1, IRS1, EDAR, SIPA1L2, TRIM48, TFAP4, CLDN11, SLC39A10, MFSD2A, FZD10, NR2F1, CYP24A1, NKD1, IGFL4, NHS, SLC9A2, APBB2, CCND1, DRD1, TMEM64, CA12, L3MBTL3, ADGRA3, FRMD5, URB1, KRT23, PLCB1, LPAR1, RNF152, KLHL2, MTUS1, TCP11L1, CCDC138, CXADR, IRX1, GRPR, FAS, SNTB1, AEN, B3GNT2, TLL1, GASK1B, TBC1D30, ZFX, PARM1, SLC25A30, FST, PALMD, RUNX3, TNFAIP8, AHR, MAFB, LRRN4, PLCG2, POMZP3, RIBC2, KCNB1, CMTM8, ZCCHC12, WNT11, KITLG, SGPP2, LIPG, SFN, SOX4, KLF5, PKDCC, KRTAP17-1, PPARD, PKP2, LEF1, BHLHE40, CXCL1, LBH, CDC25A, SLC16A9, GJB6, TBC1D9, GDF15, FAM107B, PIK3C2B, KRTAP3-1, NAV3, PPFIBP1, SLF1, DUSP4, BCL9, HS3ST1, FAM171B, TSHZ1, TFPI2, PDZRN3, CDK5R1, TGIF1, ZNF703, BNC1, AIRIM, BCOR, LTBP1, NCKAP5, NOTUM, SERINC5, PAX6, PRRX1, EPGN, AP1S3, DLX5, ELAC1, ACTBL2, ZNF730, PAPPA

Column: pone.0122333.s003.xlsx-178_WTG_down-Bibiographic_analysis_about_Wnt_target_genes_down-regulated_in_TNBC_cell_lines_HCC38_or_MDA-MB-468_stimulated_with_Wnt3a_for_6h
Genes (160): GCNT1, CITED2, GPR139, ZFP36L1, FHL1, ZNF233, ADAMTS3, TSC22D3, ZNF772, VWDE, RARB, GABRE, HECW2, LRRC8C, RASD2, ENTPD8, RARA, SCNN1G, BAHCC1, HLX, NR3C2, SRPX2, UST, LIPH, ZNF385D, ITGB3, SSBP2, EPHB3, STC1, B3GNT7, ARHGAP28, KDR, G0S2, GLCCI1, ETS1, CLDN4, TACR1, BMF, OXT, PLCD4, STARD13, KLHL38, ARMCX1, PDGFRA, STEAP4, BDKRB2, KCNK12, CYP26B1, OR4M1, TLR1, STON1, KCNK2, RAP1GAP, NRG4, MAP3K13, VASN, INHBB, MAB21L1, PIK3R3, FOXI1, SLC25A27, PELI2, BMP2, VEGFA, C1QTNF8, GATA2, ZXDA, VEGFC, OPRK1, FGFR2, GPR21, EVI2B, HOXC6, DBP, IGSF10, RASSF5, NKX1-2, FIGN, PTCHD1, CYYR1, SPTLC3, DIO2, H2AJ, IL17RE, CA2, TCP11L2, EPB41L4A, IGFBP5, LMCD1, FAT4, PTGFR, SEMA3E, PYY, SLC15A2, ALKAL2, HRCT1, SIX2, KRT16, MMP13, PNRC1, DLX2, CYP26A1, GIPR, RPS6KA5, ZMIZ1, TXNIP, CYRIA, EDN2, IL7R, LRRTM4, GAS1, NTN4, IL12A, FZD8, RAB9B, PRKCD, WNT7B, TNFAIP2, DAPK1, KMO, PDGFRB, SNPH, PPP1R3C, SEMA6D, SLC26A2, TSHZ2, BHLHE41, ELF3, CLDN8, OR10G9, TFCP2L1, PCDH8, FAM13A, OLFM4, CHST9, UBXN10, MESP2, PEX11A, BARX2, DLX1, LMO3, CSF1, SLITRK5, CELF5, B3GALT2, TLR3, IRX3, SORBS2, NPY1R, ACR, ANGPT1, DEGS2, IRX5, DDIT4, FBXO32, ADORA2A, SPDEF, FITM1, TNFSF10, OPRL1

Column: pone.0122333.s003.xlsx-30_WTG_up_6_WTG_down-Bibiographic_analysis_about_Wnt_target_genes_up-_and_down-regulated_in_both_TNBC_cell_lines_HCC38_and_MDA-MB-468_stimulated_with_Wnt3a_for_6h
Genes (32): ROR1, SNCAIP, ZNF703, LBH, XKRX, BMP7, PPP1R3C, APCDD1, MAB21L4, SEMA3A, TMEM64, B3GNT2, NKD1, LPAR1, AXIN2, FBXO32, SNTB1, PPFIBP1, TFPI2, CYP24A1, FAM171B, DDIT4L, TLR1, BMP4, IGFL4, SLC39A10, PCDH8, MFSD2A, CLDN8, KRTAP3-1, PTGER2, ZNRF3

Column: pone.0122333.s001.xls-HCC38_WTG_up_6h-Unnamed_1
Caption: the expression of 59, 64, and 22 genes, respectively in MDA-MB-468 cells (Fig 2A, **S1 Dataset**)  Microarray data of Wnt target genes (WTG) identified in TNBC cell lines stimulated with Wnt3a.(XLS)  Click here for additional data file
Genes (238): SLC39A8, TGIF1, IRS1, ZNF730, TCP11L1, PAX6, LEF1, ZNF703, WNT11, EPGN, PTGER2, CLDN10, PRKAA2, GRHL3, BMP7, PKDCC, PLCG2, SMAD7, CH25H, SLC27A2, HHIP, RAP2B, LONRF3, PLCB1, MAB21L4, TBC1D9, ST6GAL1, GJB6, MAN1A1, SYTL5, CXADR, TFAP2C, FST, NHSL1, EGR1, SHISA2, CXCL6, KLF4, SERINC5, CXCL1, CLDN11, IVNS1ABP, GUCY1A1, MAMDC2, FGF9, TNFRSF19, CHSY3, DRD1, DUSP4, SEMA6A, PPFIBP1, MALT1, NPY2R, CABLES1, METTL8, SLC16A9, LTBP1, MET, SEMA3D, SLC25A19, MFSD2A, TBC1D30, F2RL1, TFAP4, ADGRA3, SOX4, TAF1A, SCARA3, NOTUM, PLEKHO1, MAP2, KLHL42, MTUS1, BMP4, FHL2, BCOR, APBB2, SLC19A2, SPTSSA, TCF7, MYB, RNF125, RUBCNL, IGFL4, CEP112, DEPDC7, MSX2, AHR, LPAR6, CRISPLD1, CCND1, RASSF8, PLEKHH2, KLF5, NKD1, GDF15, SLC25A30, NEDD9, SH3RF2, B3GNT2, CACNB2, ELAC1, ARL4C, NAV3, FZD7, AP1S3, SEMA3A, KLHL2, MGAT5, FAM221A, NR2F1, SLF1, MTCL1, PARM1, TMEM64, KRTAP17-1, SNTB1, PSTPIP2, MRGPRD, BEND3, FAM107B, RIBC2, PDZRN3, CMTM8, BCL9, OTX1, FAM110B, AEN, GPR137C, CDC6, PAPPA, SLC9A2, MEDAG, NOG, ZFX, PMAIP1, AIRIM, TSHZ1, URB1, C15orf62, AXIN2, TFPI2, PAQR8, TNFAIP8, DDIT4L, RGCC, ZEB2, SH3BP4, NFIA, SFN, L3MBTL3, KCNB1, SGPP2, RNF43, ARHGEF26, AUNIP, FZD10, EFNB2, B4GALT5, AKAP12, DLX5, LIPG, HS3ST1, CYP24A1, ISLR2, MAFB, NOP16, LRRN1, SOSTDC1, PALMD, KRT23, PRRX1, CCDC138, FRMD5, TLL1, ANKRD1, ST8SIA4, ZEB1, IRX1, ELF5, SMAD1, ABTB2, MRM1, ZNRF3, NRIP1, PNO1, KRTAP3-1, FAM171B, LPAR1, TRIM48, TGFB3, SHC4, NCKAP5, EPOP, ZNF704, CDH11, TAGLN3, PRKCH, GJB2, BNC1, BHLHE40, PGM2L1, FAS, SNCAIP, RUNX3, CDK5R1, GRPR, LIF, ACTBL2, XKRX, BOC, RRS1, LBH, PHLDB2, LRRN4, AMER1, GPR157, PHLDA1, SETBP1, EVA1C, TLE3, ZCCHC12, CEMIP, RGS4, FLRT2, HILPDA, HAS2, SLC39A10, GADD45G, APCDD1, TOM1L2, CDC25A, ROR1, GLIS3, NDNF, CCNE2, PDE4D, KLHL4

Column: pone.0122333.s001.xls-HCC38_WTG_down_6h-Unnamed_1
Genes (155): H2AJ, ARHGAP28, BDKRB2, MAB21L1, NKX1-2, VWDE, RARB, PTGFR, TNFSF10, RAB9B, CELF5, GIPR, GLCCI1, SLC25A27, SNPH, FIGN, CYP26B1, PLEKHS1, OR4M1, PNRC1, DEGS2, ALKAL2, CYYR1, GABRE, BARX2, C1QTNF8, CREBRF, SEMA6D, CYRIA, FAT4, ZXDA, DAPK1, PPP1R3C, SLC26A2, VEGFA, MESP2, TACR1, PCDH8, HRCT1, B3GNT7, PTCHD1, TFCP2L1, PYY, ZFP36L1, SEMA3E, G0S2, IRX5, ZNF233, FZD8, PEX11A, EPB41L4A, IGSF10, SSBP2, FOXI1, HOXC6, UBXN10, TSHZ2, ANGPT1, SRPX2, KCNK12, SIX2, ETS1, SPTLC3, GCNT1, CITED2, RASD2, GAS1, BAHCC1, TNFAIP2, PRKCD, LRRTM4, NR3C2, LMO3, ACR, TLR3, RARA, SLITRK5, CSF1, VASN, HLX, NPY1R, EDN2, ZMIZ1, EVI2B, GPR21, PDGFRB, AARD, DIO2, FHL1, PLCD4, STON1, FAXDC2, HCAR1, BHLHE41, LMCD1, ADAMTS3, WNT7B, EPHB3, VEGFC, MMP13, DLX1, PIK3R3, FBXO32, DDIT4, PELI2, SPDEF, ELF3, DLX2, DBP, TSC22D3, RAP1GAP, KRT16, IL17RE, KCNK2, ADORA2A, CLDN8, FGFR2, ZNF772, TLR1, GATA2, ITGB3, OR10G9, INHBB, HECW2, OPRK1, FFAR4, GPR139, FAM13A, SORBS2, ATOSA, CLDN4, ARMCX1, CYP26A1, OPRL1, LRRC8C, TXNIP, B3GALT2, ZNF385D, SCNN1G, NTN4, OLFM4, RPS6KA5, STEAP4, PDGFRA, KMO, NRG4, IRX3, LIPH, TCP11L2, BMF, RASSF5, FITM1, ENTPD8, UST, OXT

Column: pone.0122333.s001.xls-HCC38_WTG_up_12h-Unnamed_1
Genes (376): ORC1, NCAPD3, KRTAP3-1, MCM7, ZNF367, DIAPH3, MMD, TRIP13, RRM2, LOXL3, FAM107B, MSH6, AXIN2, PAPPA, ANKRD1, HNF4G, RRP15, POLA1, PHLDB2, NCAPH, ZNF732, SHC4, ARL4C, NOC3L, GJB6, HHIP, MSH2, EXO1, MAFB, BRCA1, ATAD2, PRRX1, CDCA7, ESCO2, USP37, CDCA7L, ZNF100, NOTUM, EVA1C, CD274, UBE2T, IL11, CHEK2, MTFR2, KCNB1, GJB2, CAMK1D, CDK2, ARL6IP6, IRX1, CUZD1, BRIP1, PTGER2, FIGNL1, CLDN11, LBH, CNKSR2, LPAR1, STRIP2, MPHOSPH6, PRIMPOL, FANCB, ZNF695, ZGRF1, C4orf46, XRCC2, TOMM40, NKD1, SEMA3A, ZNF738, H2BC26, STEAP2, SLC39A10, ADGRA3, CDC45, H2AC17, GINS1, LHX2, BLM, STRA6, FLRT2, NUP35, DDIAS, KLHL4, SLF1, EPOP, NOG, ERI1, SLC25A15, DDIT4L, HAUS8, GADD45G, APCDD1, MCM2, CLSPN, MKKS, SLC27A2, B3GNT2, MTFP1, PCLAF, DLX3, POLE2, H1-3, PUS7, CHAF1A, SFN, XKRX, ITGB3BP, H2AC13, CDC25A, ATP8A2, BMP7, KLHL23, MRE11, KNTC1, CENPH, PUM3, ARHGEF26, FOSL1, WDHD1, MCM4, IGFL4, CENPK, ZMYND19, TEX15, TMEM64, EFNB2, CGAS, TMEM201, MYB, ID3, TFRC, RMI1, ZNF239, RAD51AP1, E2F2, ADAMTS18, FAM221A, ZNF670, MAP2, ZNRF3, ZNF704, ETV4, SYTL5, METTL21A, PSTPIP2, ADGRL3, THAP10, RPP25, BMP4, TIPIN, FANCI, MET, GGCT, MASTL, H3C1, PRIM2, MGAT5, ABCE1, SNTB1, DTL, CEP152, BEND3, EME1, MYO19, MSX2, MND1, CHRNA5, PLK4, EPGN, KCNQ5, MAMDC2, SMAD6, NR2F1, ZNF724, IRS1, FAXC, CHEK1, NT5DC3, MEDAG, PIGW, BOC, SNED1, HAS2, MALT1, NRIP1, MANEAL, APOBEC3G, LIG1, E2F3, RRS1, RAD54B, XPOT, RMI2, POLQ, AADAT, DCK, SCARA3, FIRRM, BTG3, CDC7, FANCA, ATAD5, EXOSC8, PARM1, RAPGEF4, MCM5, ASAP1, FANCM, TMEM51, NR2C2AP, FAM111B, SH3RF2, VRK1, UHRF1, ZCCHC12, TFAP4, RNF182, MCM10, CCDC181, SMAD9, CDC6, E2F1, MSI1, RFC4, FRMD5, BRI3BP, URB2, KRT23, ERCC6L, CLDN10, CHST11, DSCC1, HAUS6, GLIS3, RAP2B, PITPNC1, MTCL1, MMS22L, PODXL2, PGBD5, CHAF1B, PRIM1, PAX6, H4C9, CCDC138, CENPQ, GMNN, WDR76, RIBC2, RFC3, TIMM8A, ZNF703, MTBP, KRTAP9-4, H2AC12, E2F8, CHAC2, SKA3, DNA2, RGS4, CENPL, SASS6, CIP2A, GINS2, MRM1, ROR1, ZNF551, EIF1AX, POLD3, H2BC3, MCM3, CCNE1, KIF15, WIF1, KHK, PPAN, HOXB2, TRAIP, KLHL2, SCG2, BRCA2, SLC39A8, DUSP4, TFPI2, STEAP1, MFHAS1, LTBP1, SBSPON, POLA2, RNF43, CCNE2, TLL1, CENPU, DDX21, CTHRC1, H2AC4, LEF1, AKAP12, H2AC16, GINS4, GPR137C, MAN1A1, MNS1, MELK, TTPA, RAD51, SKA1, PLCB1, LMNB1, CH25H, SLC25A19, GRPR, AEN, PKMYT1, NAF1, ACTBL2, LCMT2, DLX5, ID2, TBC1D9, SUV39H2, SPC25, ADAMTS14, MCM6, FEN1, CCND1, SCML1, RAD18, ORC6, PLCG2, ANKRD7, ZNF718, ISLR2, PCNA, ACYP1, SLC16A9, HR, EEF1E1, GPN3, FAM171B, SPICE1, DONSON, SMURF2, SLCO4A1, MFSD2A, CDK1, AUNIP, FERMT1, CCDC169, RUNX3, CTPS1, HPDL, FYN, ST8SIA4, LYAR, PMAIP1, HELLS, LYPLA1, FMNL2, RAD54L, CDT1, PSMC3IP, MCMBP, E2F7, MTUS1, PCSK6, KLHL42, CENPW, H4C1, LIF, KIF24, PARD6G, ASF1B, HOXA2, CYP24A1

Column: pone.0122333.s001.xls-HCC38_WTG_down_12h-Unnamed_1
Genes (293): FRMD4B, DNAAF9, GCNT1, GRIN2A, ELF3, DDIT4, FAM8A1, FUT2, ACSS2, PRKCE, TXNIP, NRG4, LGR4, FOXS1, NAP1L5, PAPLN, FLNB, IL17RC, TMEM140, THSD7A, TMEM139, ALDH3B2, ETS2, MFSD2B, SYNC, OSCP1, BMF, RBP4, ORAI3, ANKS1B, SMOC1, TACR1, FBLN5, BRINP3, FOXI1, PCDH10, NUDT7, BNIPL, RARB, ROPN1L, CLIP3, POPDC1, PDE1C, TMEM125, HMGCLL1, LMO3, S100A8, C11orf52, C1orf116, PI15, PLEKHH3, TRADD, SP110, TMEM45B, DAPK1, MMP13, FLT3LG, TLCD2, SVIL, TNFRSF14, DPYD, MME, TRO, TP53INP1, SLC26A2, ABHD4, SLC38A3, FREM3, CYYR1, MARCHF2, TMTC1, MAP1A, MDGA2, TRIM15, ENHO, MUC13, NTRK2, TNIK, LLGL2, HLX, CMBL, FHL1, MTHFR, TNFSF10, FBXO2, EFNB1, TSHZ2, SFXN3, ANXA9, FAM117A, TGM5, KLHL24, OLFM4, CHRM3, CA5B, PLCD4, BARX2, RASSF4, EBF1, PRKCD, MINDY1, DYRK1B, SCRG1, IFI35, HBP1, CLSTN3, ADA, HFE, PDE8B, CLCN4, ACVR1C, YPEL2, DNAAF19, AGPAT2, CD14, STEAP4, OPTN, HSD11B2, ATP6V1B1, NPR2, SEMA3E, GLCCI1, RCAN2, FABP3, ADHFE1, NPY1R, LURAP1L, VWA7, ACSS1, PIK3IP1, PTK6, DIRAS3, SLC16A4, TCP11L2, VASN, LIX1, TSC22D3, PRSS23, SLC15A2, NR3C2, RASGRP3, ITGB4, FBXL2, PLCD1, MXD4, PLA2R1, GRAMD1C, PRRG2, CYP39A1, PAIP2B, FAXDC2, CTF1, SNCA, ITGB3, ELN, ARHGEF6, FAM47E, HHAT, TJP3, OSBPL5, DEGS2, ARHGAP28, RGS9, FAM149B1, KCNK3, IGSF10, GAS1, KRTAP5-1, SAMD9L, SYT12, LIPK, ATP13A2, PPP1R3C, SULT1E1, SLC67A1, PTGFR, FOLR1, PTK2B, EPHA4, KAT2B, LRIG1, BTN3A1, SEMA6D, PTAFR, LMCD1, BBOX1, RANBP3L, PEX11A, ZNF860, GNG2, PNRC1, MAF, SLC40A1, SPP1, TNS2, RASD2, LAMB3, PDZK1IP1, PPM1K, MB, EPB41L4A, OLFML3, EFHC1, PHYHIPL, MGARP, SQOR, CXCL12, RAB6B, SLC66A3, TTBK2, KCNK15, RNF152, VEGFA, PLEKHS1, PTCHD1, ANKRD42, PROC, LRRC75B, RERG, CHI3L1, CX3CL1, SLC35E2B, SATB1, LIPH, ZNF396, PLXNB3, ANGPT1, SSBP2, TFCP2L1, FXYD3, CIMAP3, ENTPD8, B3GALT4, KCND1, PRLR, ABAT, SIDT2, DIO2, DGKA, LRRTM4, SEMA3D, SLC9A9, MR1, SULF1, CP, GABRP, ZFYVE1, IL17RE, UST, CRYGD, WNK2, MBOAT2, SORBS2, UNC13D, SPTLC3, RIPK3, ZNF385D, RNF39, ETS1, PCDH8, PDGFRA, FAM13A, IRX3, SLC43A2, RBMS3, UPK3B, CERS4, FGF11, FBXO32, POF1B, GABRE, TMCC3, PPL, ANKRD44, CASP1, MAB21L1, SELENOP, ATP2B4, EPHB3, THRB, RAB19, CDK18, ZNF763, GGT1, SLC39A13, SCNN1G, VTCN1, CCNJL, B3GALT2, SLC7A8, THRSP, FAT4, FMO5

Column: pone.0122333.s001.xls-HCC38_WTG_up_24h-Unnamed_1
Genes (337): FIRRM, MCM10, IL11, AKAP12, MND1, CENPM, RAD51AP1, SERPINE1, ERFE, NCAPD3, H2AC4, CCDC190, MT1M, HEY2, HMGB2, H3C1, SPC24, DNAJC9, IRX1, SLC16A14, GINS4, HAUS3, LBH, HMMR, SGO2, ARHGAP11B, NCAPG2, AIRIM, FANCD2, IQGAP3, KNSTRN, HAUS8, PLK4, MAD2L1, H4C6, EFNB2, ZWINT, LMNB1, LEF1, DEPDC1B, GINS1, MXD3, DIAPH3, INCENP, NEMP1, NUF2, KIFC1, MTFR2, SOSTDC1, DBF4, CHTF18, ZNF703, PDZD4, GLIS3, E2F2, CDCA8, IL17RB, FREM2, KNTC1, SCARA3, PMAIP1, E2F8, TYMS, SH3RF2, PTGIS, FANCA, TMEM64, H2AC16, ZNF665, ETV4, SCML2, MMP20, BRCA1, MAFB, CDC6, FOXM1, DUSP10, GRPR, E2F7, PPP2R2C, HHIP, SKA3, KIF20A, TIMELESS, MELK, PCP4, CDK5R1, BDNF, PSMC3IP, BOP1, EIF5A2, H4C2, BMP7, NOTUM, SLC25A35, RAP2B, RAD54L, MSX2, WIF1, CDC25A, H3C8, ZNF850, ANKRD1, TACC3, CDCA5, BIRC5, SGO1, HR, GRHL3, SALL4, ZNF331, KLK10, PBK, UQCC3, KIF4A, SH3GL3, VRK1, E2F1, CENPH, CH25H, KIT, MRTO4, CKAP2L, OSGEP, MICB, PTTG1, SLCO4A1, EXO1, WDR62, DBF4B, FGFBP1, H2AC12, CDCA3, CDK1, BLM, MNS1, ARHGAP11A, RNF182, CPAP, PIMREG, MSI1, HOXA9, ITGB3BP, DSCC1, SLF1, RAD51, HJURP, TICRR, THOP1, ATAD3B, SAMD11, ZNF684, H4C16, GREM1, RTN4IP1, KLK7, POLR1E, C4orf46, POLQ, LYAR, H2BC11, POLE3, ESCO2, IRS1, H2BC3, MTBP, ORC6, PCLAF, CEP152, CENPW, GINS2, ARL4C, SLC25A19, LIN9, AUNIP, TMSB15B, ANLN, DLX5, STRA6, ZNF704, TTK, APIP, SCNN1G, SYTL5, TBC1D31, ACTBL2, NKD1, KIF24, RIBC2, SKA1, BMP4, CDCA4, DLX2, FST, H1-3, GINS3, XRCC3, RGS4, H2BC26, MAMDC2, SPAG5, CCNB1, H4C4, CCNB3, ZNRF3, H2AC21, GTSE1, CEP85, CEP128, H1-5, XRCC2, ALDOC, CYP24A1, NCAPG, DDIT4L, CENPI, MFSD2A, PLAT, ADAMTS18, NPW, STIL, PTGER2, ARHGEF26, NCAPH, SPDL1, DNA2, RGCC, MAN1A1, H2AX, SMAD6, CIP2A, KIF2C, GADD45G, GPR19, SH3TC2, KLHL4, CLEC3A, RNASEH2A, CDC25C, RPS10, SMAD9, SNRPD1, KIF18B, XKR5, DEPDC1, S100A3, IGFL4, SACK1D, CDKN2C, KIF18A, NEIL3, CATSPERZ, SPC25, PLCB1, UBE2C, CCNF, SKIDA1, ZNF530, KIF22, SHCBP1, TRAIP, ISLR2, DLX3, KIF15, KIF20B, COQ3, NUSAP1, FAM111A, BOC, LOXL3, AURKB, H1-1, H2BC17, RUNX3, TROAP, PAX6, CAMK1D, HOXA2, OVOL1, PARM1, ANP32E, GJB6, GGH, NRGN, PLEKHO1, HIRIP3, PRC1, NDC80, KIF14, FZD7, RCCD1, C5orf34, ESPL1, ERCC6L, POLA2, CHEK2, PGBD5, FANCI, ID2, PARPBP, RFC3, ATP8A2, KIF11, UBE2T, CENPK, BORA, COX17, ID3, AXIN2, EME1, CENPA, PKMYT1, NOG, ATAD5, OIP5, NEK2, MEDAG, RRM2, NR2F1, H3C12, FOSL1, STRIP2, H2AC17, SNCAIP, ZNF750, FBXO5, H3C3, FANCG, PSTPIP2, RASL11B, CLDN11, RNF43, PLK1, PRRX1, TRIP13, H2BC13, HASPIN

Column: pone.0122333.s001.xls-HCC38_WTG_down_24h-Unnamed_1
Genes (244): IGFBP2, TNIK, INPP4B, ADHFE1, PI15, FZD8, RNF150, GYPC, LGR5, YPEL2, MPC1, ACVR1C, PDGFRA, RAB26, GRAMD1C, CHRM3, PRSS23, KCNK2, PDGFRL, BTC, SPP1, PLAAT4, TIMP3, IL17RE, SEMA3D, RBMS3, ARHGAP28, DIO2, SLC4A4, EPAS1, SLC16A4, ENTPD8, SYNPO, S100A8, YPEL5, GPR173, OLFM4, NR3C2, MYO3B, TGM2, CDH19, COL8A1, GAS1, LIPH, RCAN2, FBLN5, ADAMTS5, FFAR4, FRK, KITLG, LRRTM4, ETS2, PRKG1, OLR1, RBP4, PDE1C, ANGPT1, PPL, MUC1, DAB2, FBN1, PLA2R1, DAPK1, ATP13A2, LIX1, DEPTOR, UNC5C, LMCD1, TLR3, P3H2, MGARP, TP53INP1, CERS4, TFPI, RASGRP3, UGT2B7, FABP3, STEAP4, KCNK15, HLA-DQB1, SVOPL, SOX6, TNFSF10, RARB, LYPD3, NME7, HTR1D, GPR155, FBXO32, SLC9A9, TNFSF15, BBOX1, TXNIP, CLSTN3, CD14, CYP26A1, PTCHD1, MXD4, CST6, LRP1, PEX11A, ANOS1, SLC44A3, ANGPTL4, TCP11L2, BNIPL, TSPAN1, KAT2B, ARFGEF3, SIRT4, BMF, TRAM2, PLAC8, CAND2, NBEA, MME, UST, PPP1R3C, VGLL3, GGN, BCHE, DPYD, SULF1, PRUNE2, MAB21L1, SATB1, TP53INP2, FHL1, PCDH8, CMBL, ILDR1, ZNF385D, TSHZ2, SULT1E1, ITGA11, HCN2, CYYR1, KCNK3, CTSO, PLSCR4, PIEZO2, ATP8B1, CARD6, SLC15A2, PLD1, PTCHD4, UGT3A2, CRISP3, ITGB3, SYNJ2, TLR6, C8G, FREM3, GLCCI1, BRINP2, MINDY1, TUFT1, APOE, THRB, RPS6KA2, ERBB4, CXCL12, SPTLC3, LIMCH1, PLPPR4, SORBS2, RNF144B, C1orf116, PHYHIPL, PRR16, MDGA2, ADAMTS3, HTR2A, PCSK4, CLIP3, LDLRAD4, LMO1, FRAS1, MAF, ZG16B, SLC34A2, UCN2, BMPR1B, SLC17A5, SELENOP, THSD7A, TMEM45B, SLIT2, CSF1, FAM180A, CP, PPARA, EDIL3, BICC1, RHOU, ETS1, ADAMTS1, EPHA4, NTRK2, PALMD, ANKRD44, GLT8D2, CHI3L1, PRLR, FAXDC2, PNKD, VTCN1, BTN3A1, SYT12, SEMA3E, CD163L1, AFF2, HLA-DQA1, LAMA4, TMEM63C, TMEM217, MTSS1, ARMH1, RERG, THRSP, KLHL24, AGPAT2, OPN3, GNAO1, TMCC3, FAT4, ELN, PLA2G4C, OLFML3, SPARC, PDE8B, GRIN2A, TNFAIP6, NOS1AP, SRPX, SERPING1, PRR15, SULF2, VASN, GDF6, SRGN, SLC24A3, PTGFR, MB

Column: pone.0122333.s001.xls-MDA-MB-468_WTG_up_6h-Unnamed_1
Genes (57): LBH, PCSK6, NKD1, PKP2, CYP24A1, KRTAP1-5, FAM171B, PIK3C2B, ZNRF3, KITLG, SEMA3A, LPAR1, SNTB1, SIPA1L2, SLC2A3, FUT8, SNCAIP, IGFL4, LGR6, KIF26B, DDIT4L, MAB21L4, TNS4, XKRX, POMZP3, BMP4, SGPL1, SLCO2A1, TFPI2, PPFIBP1, RGCC, ZNF703, RNF43, AXIN2, EVA1C, NHS, VSNL1, MFSD2A, SLC39A10, BMP7, KRTAP3-1, TMEM64, RNF152, CASTOR1, SLC7A2, LSP1, ROR1, PPARD, EDAR, NFE2, CYP2S1, GASK1B, PTGER2, B3GNT2, APCDD1, SEMA3C, CA12

Column: pone.0122333.s001.xls-MDA-MB-468_WTG_down_6h-Unnamed_1
Genes (18): IL12A, TLR1, IL7R, STARD13, PCDH8, PLEKHS1, FBXO32, KLHL38, CA2, CHST9, MAP3K13, IGFBP5, KDR, STC1, CLDN8, SLC15A2, PPP1R3C, BMP2

Column: pone.0122333.s001.xls-MDA-MB-468_WTG_up_12h-Unnamed_1
Genes (64): LURAP1L, CCL20, NKD1, FAM171B, RGCC, WNT5A, VSNL1, AQP3, EVA1A, MMP2, LY6G6C, LGR6, DDIT4L, ZNRF3, CYP24A1, APOBEC3F, CYP2S1, HSD11B2, SNCAIP, LDOC1, IGFL4, PCSK6, PSG3, FYN, APCDD1, FOXQ1, AGR2, CYP26B1, EDAR, MAB21L4, CYP1A1, SBSPON, SLCO2A1, KIF26B, SNTB1, QPCT, RNF43, PTGER2, AXIN2, ANKRD1, SCEL, ARL9, PIK3C2B, STRA6, DIRAS2, OR10S1, PPARD, KRT23, KRTAP3-1, ABCB1, TMEM64, PYCR1, OLFML3, MAP2, JAG2, ZBED2, BMP4, LAMP3, LPAR1, EVA1C, A4GALT, TFPI2, BMP7, ZNF703

Column: pone.0122333.s001.xls-MDA-MB-468_WTG_down_12h-Unnamed_1
Genes (20): PLK2, SLC41A2, PCDH8, PLEKHS1, DNAH11, KMO, POU5F1B, STAC2, EGLN3, ARHGEF6, STC1, IGFBP5, P3H2, IL12A, FBXO32, KDR, PDE8B, IL7R, ADGRF5, CA2

Column: pone.0122333.s001.xls-MDA-MB-468_WTG_up_24h-Unnamed_1
Genes (22): AGR2, APCDD1, RGCC, MAP2, IGFL4, SNCAIP, CLDN11, AQP3, VSNL1, SNTB1, UNC5B, KIF26B, FAM171B, SCEL, LGR6, OLFML3, SLC2A3, MMP7, DIRAS2, SLC39A2, DDIT4L, KRTAP3-1

Column: pone.0122333.s001.xls-MDA-MB-468_WTG_down_24h-Unnamed_1
Genes (10): STAC2, FBXO32, IGFBP5, ITGB3, OLFM4, GABBR2, CA2, TF, SLC28A3, PDE8B

Column: pone.0122333.s005.xlsx-public_lists_of_WTG_details-Schwartz_et_al_2003; pone.0122333.s005.xlsx-270_WTG_up-Schwartz_et_al_2003; pone.0122333.s005.xlsx-30_WTG_up-Schwartz_et_al_2003
Caption: Wnt target genes with previously published lists (activated and repressed genes were compared separately) (**S5 Dataset**)  The expression profile of Wnt target genes in different cell/tissue contexts—Comparison of our list with previously published lists.(XLSX)  Click here for additional data file
Genes (73): MMP7, KRT5, EPHB3, F13A1, IL1R1, TRD, SLC6A2, SAA1, RCN1, ALDH1A1, ALDH3A2, SERPINA1, SCGB2A2, SLC26A2, DPEP1, MME, CRAT, ARL4A, SERPINA5, ADGRG2, MSX2, ID3, UGCG, IRS1, BCL2, CST4, PTCH1, CYP24A1, ECM1, CTNND2, DDX17, GAD1, LGALS3, PCCA, TSC22D1, SFN, MMP2, DBH, QPCT, LMO2, HTRA1, BMP4, KLK2, DIO2, DEFA5, CD44, INHBB, IHH, HSD17B2, APOD, PCSK6, TSPAN8, ENTREP1, SEMA3C, IFITM1, CNN2, EDN3, MUC6, FGF9, SPAG11B, PLS3, BAMBI, CEACAM1, SERPINA3, AKAP13, GPX2, CTNNA2, CCND1, IDO1, TOB2, KLK3, ITGA1, SLC1A5

Column: pone.0122333.s005.xlsx-public_lists_of_WTG_details-Zirn_et_al_2006; pone.0122333.s005.xlsx-270_WTG_up-Zirn_et_al_2006; pone.0122333.s005.xlsx-30_WTG_up-Zirn_et_al_2006
Genes (88): IGFBP5, HSPB2, CRYAB, RAB9B, TMEM47, NRAP, IRX3, MATN2, CPA3, TSPAN7, TPM1, CYP2J2, AMPD1, EDN3, TMEM200A, H1-2, STS, SRPX, MBNL1, MYH1, SMPX, TNNI1, CDC20, PGAM2, CASQ2, SCN3B, LRRC17, ELN, HSPB8, COLGALT2, NNAT, SLC25A1, IGDCC4, CRYM, FBXO32, MSMO1, ITGB1BP2, CACNG1, SEMA6C, ACTG2, GREM2, FABP3, ENPP2, MB, FMO1, PITX2, EMP2, DPT, EGFL6, TBX15, BIN1, COL15A1, ADRA2A, GPM6B, IGFBP3, FBLN1, PRKCQ, NDUFB6, F10, TNNI2, CAPN6, FNDC5, MTURN, MYL3, ZDHHC2, ZNF207, NRN1, APCDD1, GSTT1, WIF1, MYL2, MYL6B, H2BC21, FABP7, NEO1, TNNT2, FHL1, SPARCL1, SULT1E1, CKMT2, AKR1C1, CACNB1, SGCA, COL1A2, EDNRA, COL9A3, ITM2A, ALDH1A1

Column: pone.0122333.s005.xlsx-public_lists_of_WTG_details-Zirn_et_al_2006_1; pone.0122333.s005.xlsx-178_WTG_down-Zirn_et_al_2006; pone.0122333.s005.xlsx-6_WTG_down-Zirn_et_al_2006
Genes (11): CDH2, CCL4, SNCA, TREM2, KLK6, CTSB, PLA2G7, ARPC2, DMKN, CCL18, PAX8

Column: pone.0122333.s005.xlsx-public_lists_of_WTG_details-Lee_et_al_2007; pone.0122333.s005.xlsx-270_WTG_up-Lee_et_al_2007; pone.0122333.s005.xlsx-30_WTG_up-Lee_et_al_2007
Genes (48): RPS9, EFNB1, AOAH, KHSRP, PLXNB2, SHMT2, COX10, UQCR10, TRIAP1, CLASP1, MLXIPL, LYZ, DCXR, COL2A1, FASN, DST, SLC16A3, RPL29, ADCY2, SLC39A13, TPR, RPL4, PCNA, SLC39A4, CYP2E1, INIP, RPL3, HOMER2, TTLL5, GCDH, NEDD4L, SULT1A3, FUT8, CTSB, GNAZ, PLEKHJ1, CADM1, MAZ, AGAP1, STMN2, NFATC1, OXA1L, RPL10A, CXCL5, FAM78A, RPL7A, TXN2, STARD7

Column: pone.0122333.s005.xlsx-public_lists_of_WTG_details-Lee_et_al_2007_1; pone.0122333.s005.xlsx-178_WTG_down-Lee_et_al_2007; pone.0122333.s005.xlsx-6_WTG_down-Lee_et_al_2007
Genes (62): PHEX, DNAJA3, MRPL20, ANXA2, FRMD8, RAB6A, PKM, BSCL2, FOXE1, S100A11, CCT6A, TPM3, SRP14, DAXX, PPY, NANOS3, JUN, GABPB2, PEA15, CCT4, ARHGEF10, TAT, FEN1, ARPC1A, S100A13, PPFIBP1, MSN, DDB2, CHMP2A, GALNT1, HAX1, NMT2, ILF2, PEX1, NAP1L1, TUBA4A, YWHAB, TNFRSF12A, PPIB, FERRY3, ELF3, SLC26A8, PPIA, MDH2, NUCB2, PGK1, NAXE, CCSER2, TPM2, BEX3, IER3, NCBP2, MRPL10, RHOC, BCAS2, PBX1, CHD9, SOX4, STOML1, WARS1, RPS16, MYL6B
